Gene lists read by software from the paper's tables and supplementary files (Rummagene). Names were converted to human gene symbols, whatever the organism studied; row order is not kept.

Genes (50): ELANE LCK MMP3 TYMS NOS2 TTR MMP9 LGALS3 HSP90AA1 TNF CCNA2 IL1B ATP1A1 IGF1 MMP8 NR3C1 HSD11B1 S100A9 MMP13 CDK2 PPARA IL2 TNK2 PPP1CC MMP12 MET JAK3 F7 MMP2 CTSK SRC BACE1 MAPK1 F10 ESR1 CTSB NOS3 AKT1 PTPN1 AR IL6 GRB2 BMP2 EGFR TGFBR2 KDR PPARG PIK3CG C1R CASP3
Column: DataSheet1.docx-1-Name

Paper: PMC12279872
